Paper: PMC9713058
Gene lists read by software from the paper's tables and supplementary files (Rummagene). Names were converted to human gene symbols, whatever the organism studied; row order is not kept.

Column: JHA2-3-1352.pdf-1-Unnamed_1
Genes (6): CHEK2, POT1, ATM, PALB2, ATR, BRCA2

Column: JHA2-3-1352-s001.docx-1-Gene
Caption: patients. Patient characteristics were retrieved from hospital records and the Finnish Hematological Registry (Table **S1**)  Supplementary material  Click here for additional data file
Genes (145): PCNA, RAG1, MAX, ULK4, ELL2, RFWD3, ASB1, USP1, BCR, ERCC1, IRF4, CEP120, PALB2, NSD2, MLH1, ATR, FAT3, CRBN, NRAS, KLF2, SP3, ARID1A, APEX1, IDH1, RUNX2, SOHLH2, MRTFA, WWOX, FOXO1, TP53, FANCA, PARP1, XPC, KRAS, ERCC3, BCL6, PRKD2, CDCA7L, TCF3, APEX2, FGFR3, ROBO1, FANCG, ERCC2, SP140, PRDM1, DTNB, BLM, SETBP1, MYNN, USP45, SPP1, NCOA1, NFKBIA, TNFRSF13B, FANCE, CCND1, TENT5C, H1-4, KIF1B, WAC, CTLA4, CEP20, FANCC, ATG5, HUWE1, FANCI, IBSP, FANCB, NDUFA8, PAX5, BSG, BCL2, EPHX1, RAD50, CDKN2C, EBF1, DLX4, EP300, CBX7, BRCA1, YAP1, PSAP, BRAF, SOST, MTAP, MSH2, ERCC4, ATM, DCHS1, EGR1, PSMD14, PMS2, MAFB, MAF, ERCC5, SMARCD3, RB1, CTC1, TEK, AICDA, TRAF3, PDPK1, CHEK1, DKK1, ETV6, RAD51, OGG1, FANCM, VEGFA, FANCD2, FANCL, SIRT6, MSH6, KIF18A, PREX1, RAG2, CCDC71L, MUTYH, CDKN2A, IDH2, CXCR4, THPO, CCND3, PTPN11, STK4, LTB, ILF2, PMS1, BARD1, CHEK2, PSORS1C2, SF3B1, BRCA2, BGLAP, POT1, XRCC3, DNAH11, JARID2, FANCF, LIG4, CYLD, GBA1, KDR, DIS3

Column: JHA2-3-1352-s001.docx-2-Gene
Caption: patients. Patient characteristics were retrieved from hospital records and the Finnish Hematological Registry (Table **S1**)  Supplementary material  Click here for additional data file
Genes (18): FANCI, FANCG, PMS2, FANCM, ATM, BRCA2, CHEK2, ATR, ERCC2, PALB2, BLM, CTC1, LIG4, RAG1, CEP120, MUTYH, GBA1, POT1
